Source: Rummagene, which extracts columns of genes from supplementary tables. Genes are given as human symbols even where the study used another organism, and not in the table's order.

Genes (34): EMC2, MROH1, IER5, STK3, GAMT, CHRNE, TNC, TMEM204, ATP6V1B2, HSPA8, VAMP8, SCIN, HKDC1, CTCF, CNOT6L, COCH, OTOS, AGK, KNL1, EIF2AK3, RAB41, EPX, LONRF1, MB, RPIA, RIPOR1, BCAM, TMEM177, MATN1, RIDA, RIPOR2, TXNDC9, ISG20, IGSF9
Column: v1.xml-Table_1-GENE_NAME

Paper: PMC13778244
